Gene lists read by software from the paper's tables and supplementary files (Rummagene). Names were converted to human gene symbols, whatever the organism studied; row order is not kept.

Genes (7): EGFR, ERBB2, MLH1, MSH2, MSH6, PMS2, SH3BGRL3
Column: Supplementary_Data2.pdf-0-Unnamed_0

Paper: PMC11526421
